Source: Rummagene, which extracts columns of genes from supplementary tables. Genes are given as human symbols even where the study used another organism, and not in the table's order.

Genes (9): ADRA2A, ANPEP, BDKRB2, CSF1, INHBA, KDR, PRKCD, PTGER1, PTGS2
Column: 41467_2023_41876_MOESM4_ESM.xlsx-Supplementary_Data_5-Unnamed_5
Caption: The lead variant at this strongest locus, rs7090046, is located 24.**1**  Supplementary Dataset 1-6

Paper: PMC10570309
